Gene lists read by software from the paper's tables and supplementary files (Rummagene). Names were converted to human gene symbols, whatever the organism studied; row order is not kept.

Genes (15): CREBBP, RASA1, SMAD4, RB1, PTK2, KDR, TP53, FN1, TRAF6, SOCS1, EGFR, VIM, SYK, LRP1, PAK1
Column: ol-19-02-1215.nxml--Gene
Caption: Using this approach, a total of 15 driver genes were identified. The results form **Table I**  Genes ranked by the driver gene score developed in the present studyTP53EGFRCREBBPSMAD4RB1PTK2TRAF6SYKPAK1RASA1FN1VIMKDRLRP1SOCS1

Paper: PMC6956419
